Paper: PMC12082383
Gene lists read by software from the paper's tables and supplementary files (Rummagene). Names were converted to human gene symbols, whatever the organism studied; row order is not kept.

Column: BIOT-20-e70033.nxml-TABLE_1-Gene
Genes (8): PXDN, FN1, FUT8, LPL, PCOLCE, BGN, NID1, THBS1
